Paper: PMC13771619
Gene lists read by software from the paper's tables and supplementary files (Rummagene). Names were converted to human gene symbols, whatever the organism studied; row order is not kept.

Column: ELE-29-0-s001.pdf-1-Figure_name
Genes (9): RPS16, RPS17, RPS18, RPS19, RPS20, RPS21, RPS23, RPS24, RPS25
